Gene lists read by software from the paper's tables and supplementary files (Rummagene). Names were converted to human gene symbols, whatever the organism studied; row order is not kept.

Genes (5): HLA-DQB1, ZBTB48, HLA-DRA, TNFRSF13C, CASD1
Column: main.nxml--Gene_ID
Caption: genes with KD according to previous works reported in the literature is presented in **Table 6**  Relation of the proposed set of genes with KD studies in the literatureHLA-DQB1HLA-DRAZBTB48TNFRSF13CCASD1

Paper: PMC8178098
